Paper: PMC12809171
Gene lists read by software from the paper's tables and supplementary files (Rummagene). Names were converted to human gene symbols, whatever the organism studied; row order is not kept.

Column: wjg-32-1-112496.nxml-Table_9-Gene
Genes (6): CYP3A5, CYP2C19, SLCO1B1, ABCB1, DPYD, UGT1A1
